Paper: PMC10575865 (part 2 of 2)
Source: Rummagene, which extracts columns of genes from supplementary tables. Genes are given as human symbols even where the study used another organism, and not in the table's order.

Column: 41416_2023_2402_MOESM3_ESM.xlsx-CoxPH_tissue_005-gene
Caption: Drug response data was compared to transcriptome data obtained for **1**  Supplemental file 1
Genes (1694): CHRNA7, ATP6V0B, H2BC21, GPR153, PSMD14, TCTA, ZNF699, SUMO2, CLTB, WDR19, PGAM1, LRRC46, CHMP3, PLGRKT, LY86, MPP1, UBE2D1, STX1B, OTX1, YAF2, CCDC150, DCXR, CATSPER2, LSM10, RNF130, PEA15, CHTF8, IDS, MPG, KIF27, THOC1, ATP6AP2, SPP1, BCCIP, SH3KBP1, ZNF667, CAMK1, MAT2A, ADORA1, CFAP57, SULF2, ANAPC15, ELFN2, AXDND1, IFT27, UBAP1L, LIME1, FURIN, BAK1, MSRB2, ZNF587B, CISD1, CNEP1R1, ZCCHC24, HNRNPDL, CYRIA, ZNF548, ZNF230, PGGHG, FOXD4L1, ARL2BP, PDSS1, HINT1, RAB35, MSANTD2, ACOX3, CYC1, GSN, GCNA, CNTN4, NCEH1, SLC6A4, ZNF20, USH2A, SETD6, MAP3K13, GOLGB1, CIB2, GDI2, TSPAN14, PUS7, KHDC4, ZNF692, STN1, CBX6, TSTD2, S100A1, PHB1, TOR4A, PLLP, RPUSD1, PYM1, TIGAR, TP53INP2, RPS2, CD160, STXBP6, ZNF419, ARRB1, DNAJC15, PDZD11, NIPAL3, TFEB, ZDHHC12, TSPAN3, GYS2, CHST2, NHERF2, ZNF454, COPS8, MMADHC, INAFM2, TMEM165, SFT2D1, SRGN, CCDC24, STOML1, GARIN1A, STK36, TRPV1, BGLAP, TEF, RBM5, MYLK3, CCRL2, PFN4, ZNF439, KCP, CRYGS, ATG12, FAM161A, B2M, ATG14, ZNF841, H2AX, RAC1, COMMD9, SLC26A6, ZNF182, GPS2, CAD, U2AF1L4, CHCHD1, MIOX, TMEM132A, ZNF611, MOK, LILRB4, CBFB, RAB11A, ZNF671, NPIPB4, PDGFRA, DHX34, ABCG5, EPN1, MSH5, NDUFS8, ARF3, ZNF808, ZGLP1, CLTA, C1orf216, ZIM2, NPIPB11, B4GALT2, ARPC2, ATP6V1H, INPP5F, CATSPERH, AKR1C3, DELE1, ZNF83, DNAJC5, LAMTOR1, THEMIS2, LENG8, NUDT1, ZDHHC20, C1D, CHMP5, MYCBPAP, CDK5RAP3, NRGN, PYCARD, AGBL2, ZNF852, GDPD3, ZBTB40, SNX20, SCAND1, BAD, ARPC3, PLCD4, CHMP1A, GCNT4, REG4, EIPR1, ATP5PF, BRD8, ZNF334, CEP95, DECR1, TBC1D16, NSUN2, CD300C, IGSF21, BORA, XTBD1, CSPP1, SUCLG1, RPP25L, WDR37, PPA1, ZKSCAN7, GSDMB, SRD5A1, WSB2, OTOF, PRKN, FKBP1A, LRIT3, PRDX3, SAPCD1, CORO7, P2RY12, AFF2, NDUFB8, SUCLA2, CASP8AP2, DRC5, EXOSC4, COL27A1, CAPN2, ANKK1, FBXW4, S100A16, GDI1, SDR39U1, TSSK3, ZNF701, ARL6IP1, PPEF2, ZMAT1, FBXL16, MRPL47, ACMSD, TMEM8B, NKX6-2, CA14, SRSF5, PKHD1L1, RAP1B, CUL9, GAL3ST4, S1PR5, MRPS34, RASL11A, ANLN, ZNF490, HUS1, ZNF23, SCD5, SPDYE1, SNCA, TSGA10, NME3, CACUL1, CMTM3, CDK2AP1, CPLX2, ANKRD16, ZNF350, AXL, SZT2, ZNF354A, APEH, NKAPL, COMMD7, OLFM1, NRG4, UVSSA, ROR1, NUDT16L1, SRI, CTNNBIP1, UBE2D2, LINGO3, ZNF254, JPH3, RAI2, DMKN, JMJD7-PLA2G4B, OLFML3, TP53BP1, RNF128, KIF5B, KCTD5, ZNF333, IDH3G, BOLA3, MRPS35, RNF183, OPRK1, IDI1, HRH1, TTC21A, CLBA1, NDUFAF7, UTS2B, ZNF829, SLC71A1, LPAR5, PIGL, FNDC4, ATP2A1, FAHD1, SYTL1, CD9, ADAM33, DCTN1, CHST7, AGAP6, CREM, ACP2, NXF1, CRHBP, KIFC2, ANKRD36, KIAA0753, GSTP1, NDUFAF3, FAM89B, ARHGDIB, MXD4, MIEN1, MIA3, DTNB, FBXL19, TMIGD3, FCGR3A, CTSS, KIRREL3, AKR7L, TFPI, SLC28A2, CAPZB, IQSEC1, TBC1D3L, GRIN3B, USP5, PSMD10, SYNGR2, SNX15, ATP5F1E, HCK, ADGRE1, CARNS1, POF1B, NUDT12, ADGRG1, LTB4R2, SLC10A5, SH2B3, DNHD1, BCAP31, TRIM75, NECAB1, ZNF66, CABP1, SEMA7A, SPRING1, ARL6IP4, SFI1, ATP5PB, NEFH, ATP6V1G2, CORO1A, ZNF814, CYB561D2, ZNF491, ZNF584, GIGYF1, TRPC7, EHD3, ZNF546, ZNF891, C15orf62, NAA60, TMEM91, KCNMB3, WBP1L, CXorf58, FAM107B, H3-3B, SH3BGRL, MSRB1, CDK3, GLTP, FGF18, MPV17, WAS, ATOX1, BZW2, COMMD10, LCT, UBALD2, SYT13, PPP2CB, LYNX1, PRKAR1B, PPDPF, ARL5A, ZNF26, ZDHHC24, KPNA3, SLC25A29, KGD4, OAT, STAT2, PWWP2B, ATP6AP1, HSF4, LYL1, EIF4A1, FYB1, SCRG1, PAN2, CAB39, ZNF582, PTPRE, ZNF534, HIKESHI, AGPAT1, GPX1, KRTAP5-9, SCART1, NBPF11, TOMM40L, C1QC, ZNF740, TWF2, TUBE1, INPP5A, RPAIN, VAV1, USP6, YBX1, C2orf92, SASH1, NFXL1, METTL17, UBASH3B, RASGEF1C, CD151, SKIC2, CLCN2, SAXO1, MDC1, DNASE1L1, RAB4B, PRICKLE4, EYS, ABTB3, CCDC198, MRPL12, TRAF5, MRPL41, NF2, GYG1, CAPS2, ELF3, TUBA1B, PSMB7, DPH1, NPC2, EFCAB13, NRSN2, MBP, COX4I1, ACOT7, EPX, LMBRD1, ALS2CL, COBL, TMSB4X, TTYH1, TRIM8, LAPTM5, PMVK, RGS9BP, RPS3A, DNPH1, CPT1B, DTD2, SEC14L1, PCBD1, IMP4, LASP1NB, TYROBP, GNRH1, ADAP1, FIS1, CNBD2, HHEX, ZNF782, VAMP8, ZNF251, DACT2, FAM50B, TTLL3, ATP5MK, CSAD, IFT172, ATP5IF1, NTAN1, PLPPR2, F10, BBLN, FXYD7, CDRT4, DDX55, CENPB, ZNF30, ZNF552, UMODL1, TREM2, ZDHHC9, SHANK3, ZNF70, C19orf18, LHPP, RPS6KA1, ABCA3, REDIC1, PRXL2A, MRPS18A, SPI1, KCTD10, PPP1CA, FBF1, UNC5A, RWDD3, WDR72, C8orf33, HADHB, TM7SF3, HS3ST4, CHLSN, DCAF4L1, CENATAC, SNAPIN, ZNF296, ZNF229, ZNF773, IL12RB1, CMC2, TMEM59, HSPBAP1, CALM3, ERMN, S1PR3, NDFIP2, NFAM1, IAH1, TEPSIN, NIBAN3, CYP2D7, POLG2, CCDC66, DCAF16, SLC9C2, SLC9A9, DKKL1, PLP1, IGHMBP2, VTN, KCNAB3, MYO15A, SIRT2, MATR3, SMIM30, RSPO4, SMARCD3, CD53, ST14, PCGF3, PSAP, ZKSCAN3, MGLL, HSPA1A, SPDYA, APRT, RBM28, VSTM2L, ENOX1, SYK, B3GAT1, RAB2A, NDUFS4, OSTF1, ASB13, MAG, PRR7, ZNF763, COA3, TRA2A, NSUN7, WBP1, TSPAN13, SNX3, ZNF345, PBX3, PLEKHB2, HAMP, CHRM1, ZNF84, EEF1B2, ZNF181, ANAPC11, TYK2, ZNF587, NDUFA2, CTBS, ZNF320, WIPF1, MSRA, DLX4, PTPA, CCDC90B, NUDT22, ATP5PO, WDR27, METTL9, ARHGAP30, INTS3, GPS1, TAF13, ZNF285, OVGP1, CYFIP1, DDIT4L, NEFM, ATP5F1B, RNF141, FLYWCH2, PSMB10, PCBP3, CLK2, ECHDC2, HGFAC, NINJ2, PDCD10, SAMSN1, ZNF589, HSD17B10, SLAIN1, ABCA10, MGMT, PRKCQ, UROS, POGZ, PPP1R3F, EIF4G2, ZNF467, CNTNAP2, SLC61A1, FCER1G, FREM1, CRYBG3, KLHL6, NAGA, HCST, ZNF540, UQCRQ, KIAA0408, BRK1, CCDC14, STAB2, PAOX, YJEFN3, VAT1L, HYPK, CDC123, CCDC57, TUBB2A, DDAH2, BAP1, SNX10, APH1A, BASP1, MYSM1, SLC5A11, ATP6V0E1, TMEM160, SLC18A3, ZNF525, MASP2, PAIP1, OMA1, DQX1, TPM3, ACAD10, HNRNPA1, DRC9, PSMC3, FPR3, NUGGC, LYSMD2, LRRC74B, PTAFR, KLRC2, ROM1, FAM186A, MGAT5B, VDAC2, CABLES1, ELFN1, MYL12B, FA2H, TOP3B, SYNE4, PTN, ITM2B, EOLA2, GRINA, QTRT1, THY1, SLC6A16, SLC67A1, RPL15, HAUS5, KIF5A, COPS9, GATD3, ST6GALNAC2, ZSCAN5A, ECHS1, BCL2L1, ARPC4, CD59, SEMA6B, MSLN, HSD17B11, ABCB11, ZNF547, SYNDIG1, DGCR2, MTSS2, JPT1, ZNF836, SHISAL1, RAP1A, SLC35A4, CHID1, SPOCK1, GMFB, MANEA, TNFRSF1B, FSCN3, MDH1, ZNF235, ZNF225, TRMT13, MTERF3, PRR33, PGBD1, RIN2, FKBP1B, NTHL1, DCTPP1, PMF1, TLE5, ZNF224, TSPAN7, PDHB, NBPF9, ZNF283, SLC12A9, ARPC1A, SLC23A3, TMEM63B, ENG, STUB1, FUNDC1, G6PD, RPL10A, PEBP1, C12orf75, ANAPC4, DERA, ZNF211, MICU1, HIGD2A, SNRNP70, SLC15A3, EFR3B, PCMT1, LMF1, ADO, PPIA, ZNF638, VBP1, ATAD3B, HMOX2, HCFC1R1, MRPS28, MRPL43, KRI1, NTPCR, RCAN2, ZNF410, PNKD, EPB41L3, FGF1, ELOB, PIP4K2A, PIGG, C1orf122, SOWAHD, ANK3, ARL11, OPALIN, ITPK1, GCA, FRRS1L, CRAT, SLFNL1, SLC35B2, C6orf163, NEB, FPR1, TUBGCP6, ATM, KLK6, HHIPL2, SPATA31H1, RGS10, AP1S3, SAXO5, SIN3B, GSKIP, FBXL14, GRB2, NINJ1, UBE2N, BACE1, CRYZ, TTYH3, GPR12, HTRA1, DNAH8, SIPA1, GDF5, ZNF780B, GIMAP2, FAM184B, SNX24, NDUFB11, ZNF662, CFL1, RNF19A, LAMP1, APBB3, TJP3, CERS3, KCNE3, TRPV2, FBXL15, SNX6, CHRND, SSNA1, AP1G2, COPS7A, TSR3, SLC6A2, ABI1, RTN4, ZNF843, FCHO1, ZNF875, PLIN4, TGFBR2, SLC26A5, DGCR8, ABHD12, MMGT1, ZNF799, UBAP1, OTULINL, FAM120B, ZNF559-ZNF177, KANTR, ZNF44, IFNGR2, TTC32, NEDD8, CLNK, RBM6, CCNL2, NPPA, MRFAP1, TRAF7, CA3, ZNF596, CD99L2, RAP2A, SOHLH1, BIN1, SPINT2, TRH, PTCH2, STXBP2, PDCD6IP, C9orf43, POLR3K, ABCA2, PPP3CB, GIMAP4, KLK14, UBN2, RHOC, FGF17, PRSS53, LRP2BP, SNN, OTUD3, ZNF471, MEF2B, ZNF132, LEPROT, DMTF1, TRIM52, LOC102723475, NETO1, LASP1, TSPO, RPP25, CCND3, NICOL1, STMN3, MPC2, CREBL2, HSD17B3, CYP4F12, NUDT3, NAP1L5, UBE2D4, HPR, CLDND1, MIF4GD, EMC10, SASH3, NECTIN1, ASB16, MRPL23, SHISA5, MZT1, MLST8, ITGB1BP1, BAMBI, SNCB, APMAP, PLPPR3, SPIRE2, METRN, PIGS, TP63, YWHAZ, ANAPC16, TMEM179B, PLSCR3, KDM3A, C20orf204, ZNF18, ZCCHC8, TMIE, ADAD2, ZNF594, CUEDC2, RASSF5, EI24, DLG2, FAM89A, HAVCR2, ANKZF1, MRPL38, ZC3H8, CD14, NBDY, ZNF397, ROBO3, CRCP, LIG1, AKAP1, ATP6V0E2, FAM234A, DPM3, LEFTY1, LRRC66, TMEM9, ZNF160, NEUROD6, CCDC30, ENO3, RSKR, BNIPL, KCNQ1, MCRS1, HMMR, GAP43, PGRMC1, ZSCAN9, CRIM1, SREK1, SELENOT, ZNF888, SHTN1, HINT3, EWSR1, POLR2G, GTF3A, LDHB, ARPC1B, OGT, TCEAL8, GPR160, CRIPT, NKTR, ERVK3-1, COX7C, PLIN3, GPR158, PILRB, AKR1B1, GPATCH11, TUT4, CAPZA2, PSD, ABCA7, RAB18, CCNL1, ABHD6, CHRNA2, MFNG, TMEM254, TCF24, BIN3, VMA22, RIPPLY3, NDUFS3, ELOVL1, CNDP1, HNRNPH1, SRSF8, TGM1, SMIM45, RAMP1, SRRM5, EVI2A, ARL2, IGSF8, ENSA, OST4, SP140L, ALOX5AP, IRF9, PSMB5, FHIP1A, KIF3C, SNX29, CCNYL1, HMBS, AP1B1, RAB5C, LY6G5B, MRPL3, APOBR, SPATA2L, IFNAR2, PNISR, FAM221B, GM2A, SLC12A5, CCNQ, PSMB4, ZSCAN23, ZDHHC7, SNX12, SLC1A1, PSKH1, PRPF39, ODC1, GSTO1, NDST1, LYG1, ZNF79, HPS6, RAB1B, COMMD6, CHADL, CYP39A1, LY6H, TNFRSF12A, ZNF585B, CYP2D6, PADI2, FLOT2, GABARAPL2, SHISA4, LRRC37A2, DCST2, COMMD1, SH3BGRL3, EBI3, WRN, ARL8A, CEND1, ZNF771, PIK3AP1, BAG1, DHRS4L2, ADAMTSL2, NACC2, GDE1, HDAC1, CORO1B, SGPL1, PDCD2, ASPHD1, AP1S1, SLC26A7, TMUB1, GREP1, PRPF3, BIRC5, RAB40B, AGMO, QTMAN, TMEM86A, GPR155, PIK3IP1, EHD1, NALF1, ASIC3, ISLR2, BLOC1S2, DLGAP3, ARHGAP22, RCSD1, ECT2L, ANO9, C6orf120, PGP, PEX10, RPL39L, CLK1, ZNF585A, RGS19, SAXO2, C1orf54, PPP2R2D, DNAH12, RPL6, HSD17B12, NDUFB2, MAP4K4, SFXN5, SQOR, SERINC1, POU5F1B, BEX4, CEP83, VAX1, FBXW10, MPND, RNF26, GJB1, NEURL4, ITFG1, STX12, PSMC3IP, TMEM126B, LAX1, KIAA0930, SLC33A2, ZNF461, GNGT2, MOCS2, CLTCL1, GNB1, PJVK, PRELID3B, SUSD3, TSPAN15, GMIP, CCNG1, CCND1, ASIC2, HES7, NDUFB3, ZSCAN22, DNAJB12, USP48, POLD4, PNN, MTCH2, FRMD4A, LRGUK, SLITRK6, ANKRD23, CAPZA1, NUP210L, KRTCAP2, GPAA1, CD81, VAMP4, DBNDD1, SLC9A7, ANKAR, AGAP9, PDE1B, NHP2, ANKDD1B, KLHDC3, MAP6D1, ORAI2, ODAD1, CLDN10, NPHP1, FUT2, CTC1, GIMAP1, XPC, TAS2R5, DRICH1, AGO3, TSC22D4, SLC25A3, RNPC3, KCNK1, RGS20, RNASET2, SLC35F3, OTUB1, GNA15, SNRNP25, PLA2G4B, PAFAH1B2, ROGDI, FAM149B1, ZNF311, POLI, MUCL3, CHMP6, IGFBP7, UBE2G2, KCNAB2, ZNF549, H4C16, ARHGAP44, PTER, COL26A1, MAPK3, GABARAPL1, RSRP1, CTDSP2, CDC25B, APLP1, BLOC1S1, SRRT, UCHL3, YWHAQ, SWT1, MRPS7, NCBP3, MAPRE1, SLC4A5, KLHL2, CIAO2A, GRB7, SCFD2, EMC8, ATP5MG, VPS9D1, MCRIP1, GOLGA6L9, ATP13A2, DHRS7, RNPEPL1, BEX3, CDK5RAP1, ACSBG2, DDX39B, CFAP91, NR2C1, ERGIC1, COTL1, ATP5F1A, NXT2, ZNF428, KIF3B, HECW1, UBQLNL, TMEM235, FANCL, FTCDNL1, PTDSS2, UBE2V1, IGSF6, MT3, CCDC93, MZF1, PPP1R16B, NCOA4, CDIPT, ELP1, BOK, SCAMP2, SPCS1, KLHL10, IL13RA1, YIF1B, RAD52, RHOA, ZNF559, GOLGA8M, NPIPB3, ZNF502, ZNF234, SIGLEC9, SLC7A14, MAD1L1, RPP21, ZNF75D, TAS2R20, NRIP3, LYN, CDK16, MPZL1, CALHM2, JMJD8, PNKP, ZSCAN30, ODF2, CUBN, UBTD1, LIPA, TSPAN17, PLAC8, ZNF280B, TBXAS1, SCG2, COX7B, ZNF761, UQCR10, PDE2A, GLDC, CXCL16, SH3BP1, CLEC2D, ADGRD2, ZNF493, MAPK9, DENND10, PDLIM2, CAPN1, ATP5F1C, ACTR1A, VAMP5, MRPS16, ZNF599, ZNF473, COX5B, RPLP1, STXBP1, SPTA1, NUDCD2, FIBP, GREM1, ZNF7, KIF1C, GPR62, MIF, ANKRD40, COX5A, SIL1, NUDT6, TMEM125, ZNF578, EXPH5, SRSF11, CFAP44, POMP, CNP, OR2L13, KAT2A, LIAS, UCP2, ARF5, FUOM, STPG3, RGS13, GNB2, RASSF2, RPS6KA4, ZNF337, RNF41, LIN37, ZNF133, ATXN10, SLC25A5, ZNF417, HAPLN2, RBP5, USB1, PLEKHB1, PGD, RCOR3, ZNF343, ERCC8, CILP, STARD3NL, PMEPA1, ZNF141, ZNF10, JTB, CEACAM5, AKR1A1, VPS51, ZNF175, SCGN, SV2A, MYBBP1A, EDIL3, TNFSF12, TMEM126A, SLC25A15, LAT2, ATP5MC3, CCNY, PKD1L2, CYB5B, GPRC5B, LTO1, SETDB1, C19orf44, FSCN1, SNX17, CST3, TEX14, TMEM50A, SLC29A3, SNX8, KIAA0513, YWHAB, MOSPD3, NOP2, VMAC, ELMO1, AP2M1, INKA1, C12orf76, ACBD5, HIGD1A, PEX1, VCPKMT, STK39, CHRD, ATG16L2, MAN2C1, RAP2C, TMEM119, WRAP73, GLRX3, DENND5A, ACER3, UBE2F, TIMM13, ZNF324B, ARL6IP5, KIFBP, CYB5R3, MLF2, UNC5C, DEAF1, SMPD1, RBM39, PSMD2, ATP6V1G1, FAM110A, RPS8, SYNJ2, MRNIP, GALNT3, DMAP1, CALM2, HOPX, ADISSP, CDHR4, ADK, ZNF528, MMD2, TNS3, UBL4A, ATP6V0D1, COX8A, CDC42, CACNG4, RNF7, TST, WDR97, ANKLE1, NCDN, MPPED1, ATP8B2, LGALS9, VPS26A, TMEM219, XKR9, HEMK1, EFHD2, PRADC1, GPR39, SETBP1, AMZ1, TEKT3, PLA2G15, ZNF554, LST1, PFDN1, COMMD5, NOXRED1, SLC34A3, CRYL1, AMY2B, KLKB1, DZANK1, TRPM7, SPARC, VSIG10L, FAM227A, NUTF2, LTA, NKPD1, CEBPA, ZNF432, SERPINI1, DCTN3, MIS12, BTLA, ZNF304, HES5, COMT, NDUFB5, B3GALNT2, GUK1, NCKAP1L, TGFB1, MSH4, TMEM9B, NPIPB5, MYH3, ZNF418, SUMO3, STIMATE-MUSTN1, ABCB6, ZNF700, SLC35C1, SLC25A27, ZNF571, POLR2L, CYS1, NECAB2, TALDO1, TRIM45, GCM1, STARD9, DCST1, ABI3, ZNF232, RAPGEF5, YWHAE, QDPR, LUC7L, CHST3, GTF2H4, CLDN18, NDFIP1, PABPC1L, TMEM132C, CDC50A, SYCE2, GLUD1, NQO1, ATP5MC1, VWDE, STK26, RP2, PPP1R9B, DDX47, PLPP3, CYRIB, SARS2, CIAPIN1, SNCG, ATP5MF, GPSM3, SNX18, TMEM121, SLA, COLGALT2, CFAP96, NME4, RPL36A, ANXA7, APOO, C6, RAB31, VPS13A, GABPB2, TMEM59L, MAP7D1, ZNF219, GPR27, ZNF514, NAA35, PTRHD1, SLC29A1, WNT9B, MZT2B, CCDC154, SGCB, CENPN, YWHAH, LRPAP1, PRELID1, HRH2, RTL8C, ZNF862, PAXBP1, SNAPC4, CCDC180, LRRIQ4, GHITM, XRCC4, TUBD1, TMBIM1, LHX4, IKZF1, PPP2CA, TMEM100, EGFL8, GNA12, RECQL5, RHOG, BPIFB4, SLC7A7, COXFA4, PELI1, UQCRC1, GNPTG, ARTN, RNF13, CORIN, VCAM1, TANGO6, KCNK9, H2AC21, PEX19, TCAP, AARSD1, MST1, CBFA2T2, C1QB, TPST1, SMAP2, DUOX2, FAM43A, ENPP3, RALB, NEUROD2, SLC68A1, ZNF577, GON4L, HYAL2, CEACAM21, RAB5IF, PTTG1, AGER, GABRA3, GRK6, PRSS51, MYO19

Column: 41416_2023_2402_MOESM3_ESM.xlsx-Overlapping_genes_CorCox-ACAD10
Caption: Drug response data was compared to transcriptome data obtained for **1**  Supplemental file 1
Genes (106): PABPC1L, CCDC30, CHLSN, ZMAT1, ARPC1A, TMEM91, AMY2B, ZNF875, PNISR, NBPF11, RASL11A, METTL9, TNFRSF12A, ZNF251, CSAD, KIF27, TPM3, ZNF891, ZNF491, CMC2, CCNL2, ZNF285, HMBS, RBM5, APRT, ZNF224, NTAN1, MZF1, ZNF540, ZNF493, RPLP1, CFAP44, KAT2A, TWF2, YWHAH, ODC1, PTCH2, SWT1, ZNF333, RPS2, PGP, CLEC2D, VMAC, BOLA3, SH3BGRL3, RNF19A, SYNJ2, GSTO1, RPP25, LIME1, ITGB1BP1, RAD52, GOLGB1, TRIM52, CENPN, CIAPIN1, AP1S1, ZNF234, CYB5B, CAPN1, RNPC3, MIA3, CALM2, RAB35, NQO1, MZT1, OGT, ZNF585B, CTNNBIP1, CFAP96, SZT2, ZSCAN30, MASP2, WSB2, KANTR, WDR19, CCDC57, TTLL3, PGD, LENG8, DNHD1, NKTR, TUBGCP6, MRNIP, AKR1B1, CCNL1, LRP2BP, ZNF10, MGMT, ZNF547, ZNF548, PPP1CA, BIRC5, YWHAQ, CLTB, ZNF471, TBXAS1, RSRP1, ANLN, CRYGS, COX5A, ACOT7, APBB3, CBFA2T2, CCND1, MRPL3

Column: 41416_2023_2402_MOESM3_ESM.xlsx-Correlation_cell_Overlap-gene; 41416_2023_2402_MOESM3_ESM.xlsx-CoxPH_tissue_Overlap-gene
Caption: Drug response data was compared to transcriptome data obtained for **1**  Supplemental file 1
Genes (107): RASL11A, ITGB1BP1, ZNF547, CRYGS, CCND1, PNISR, PABPC1L, ACAD10, ZNF251, PGD, ZNF585B, NQO1, ZNF285, SWT1, CTNNBIP1, KANTR, RNF19A, YWHAH, TPM3, CLEC2D, RPLP1, ZNF891, MZT1, PTCH2, MASP2, CBFA2T2, HMBS, TTLL3, KIF27, ZNF540, TUBGCP6, CYB5B, MRPL3, CHLSN, ZNF234, LRP2BP, CAPN1, CSAD, CENPN, PGP, ODC1, ANLN, MGMT, CCNL1, RAD52, MIA3, RPS2, ZSCAN30, MRNIP, NKTR, MZF1, CFAP96, SYNJ2, BIRC5, LIME1, AKR1B1, TRIM52, ACOT7, ARPC1A, ZNF10, TMEM91, ZNF493, ZNF875, CMC2, TWF2, VMAC, RPP25, WDR19, YWHAQ, GSTO1, CLTB, CFAP44, LENG8, RAB35, GOLGB1, ZMAT1, CCNL2, DNHD1, ZNF548, ZNF224, NBPF11, APBB3, TBXAS1, CALM2, KAT2A, CIAPIN1, TNFRSF12A, BOLA3, SZT2, CCDC57, APRT, COX5A, AP1S1, RSRP1, OGT, NTAN1, ZNF333, ZNF471, AMY2B, PPP1CA, RBM5, WSB2, ZNF491, METTL9, SH3BGRL3, RNPC3, CCDC30

Column: 41416_2023_2402_MOESM3_ESM.xlsx-TCGA_validation-Gene
Caption: Drug response data was compared to transcriptome data obtained for **1**  Supplemental file 1
Genes (6): SYNJ2, NTAN1, RPP25, ANLN, ZNF540, ARPC1A
